Source: Rummagene, which extracts columns of genes from supplementary tables. Genes are given as human symbols even where the study used another organism, and not in the table's order.

Genes (687): CENPF, ELOVL2, TRIAP1, CREBBP, ASXL1, SVOP, LIG1, KDM5C, RPA1, FOXJ1, PNP, TNFAIP3, INHBB, INHBA, FBXO5, BATF, CLSPN, XRCC4, GTF3C1, LRP1B, TAGLN, KLK2, AKT2, EGFR, ARHGAP11A, POLG, CD6, FGF3, COL1A1, IKBKE, FLI1, RAD9A, PALB2, RIMS1, SFRP4, KDR, TMEM45B, MIS18A, ATAD5, CWH43, E2F1, SEC11C, HLA-DMB, ARAF, ELAVL4, IFNG, CHEK2, APEX1, ATRX, CTLA4, SRD5A1, MCM7, GNAO1, IDH2, ARHGAP11B, ARID1A, MUTYH, RAD52, GEMIN4, GNAS, POLE3, TMEM97, EZH2, CHRNB2, MARCO, KRT14, RAD18, IL17A, CD8B, FGF14, MAP3K1, LIG4, POLE, CCNE1, CCL1, CENPP, GSTP1, SYNE1, CIC, SMAD2, CD79B, CHRNA5, RET, BRIP1, RAD51C, MAF, CKS2, FOXM1, MELK, USP9Y, FEZ1, PDSS1, NOTCH2, BRAF, DDB1, CD38, ECT2, FSBP, PRDM1, LTBP2, MAPT, CXCL5, LMAN1L, CAND2, FGF6, FANCD2, FOLH1, DCK, PLA2G2A, CCL17, RRM2, SFRP1, IL7R, SOX2, SPOP, TIMM8A, MYBL2, AEBP1, JAKMIP2, CD68, BIRC5, EBP, THBS2, UBE2C, SMARCA4, IRS2, IL33, ERCC5, MSR1, SERPINF1, ERBB4, KIT, CDH1, FKBP5, CDKN2C, TOP2A, CCND2, DAXX, SMARCB1, GIMAP8, ETV4, LTK, PRF1, RAF1, EPHB1, CD1B, FLNC, BCR, LAMP3, PSRC1, RFC4, ZWINT, POLH, MET, KIAA0408, MSH6, MAP2K2, CEBPA, TYMS, FGFR3, WRN, ETV6, CD79A, ERCC2, PAK6, SMC2, BRINP1, RFC1, CCND1, SMUG1, GNAQ, MYC, TDP1, KLK3, ALKBH1, ERCC3, MDM4, PDPK1, TPX2, CDKN2A, PGBDF, CD209, NF2, USP1, H3C8, SGO2, DBF4, RAD23B, FLT3, CDK4, WDHD1, CDCA2, TNC, GZMB, APOE, SPEN, GNMT, KIF14, PDGFRB, NOP56, ALK, CDK8, CSF1R, MKI67, NRM, ERBB2, CTCF, RICTOR, PTPN11, CDKN3, OIP5, HASPIN, DTL, CENPA, CCNA2, HSD11B1, DUT, PRKDC, CCNO, CDCA3, RAD50, CDKN2B, PMCH, RAD51, MYBBP1A, MAP2K1, ADGRA2, CDC7, PLK1, REV1, FLT3LG, PDGFRA, CHGB, NKX3-1, MEF2B, DEPDC1B, TBXAS1, FEN1, FANCA, IDH1, LCTL, APC, H2AX, SPINK1, NBN, HRAS, MOB1B, NAE1, SSTR2, NEK2, TP53, AURKA, RAD1, RORC, SLC5A6, POLE2, WDR76, CARMIL3, MITF, TRIP13, GINS2, FADS1, MYD88, AXL, MIA, IL26, LRR1, CENPL, ATR, RAD54B, MRC2, MSRB3, FGF13, CHIT1, CCND3, PTEN, NT5DC3, AGR2, MPPED1, PRR11, RUNX1, CMA1, TNFRSF17, RNF43, NCR1, GINS4, GPX2, ENO2, DOT1L, PTPRN2, CXCL13, MEN1, TRIM9, STEAP1, CDK2, DLGAP5, ERCC4, SCN3A, CENPI, CD28, SPC25, NDC80, PRC1, GZMM, NEFL, IRF4, CEP55, EXO1, MAP10, SMAD4, PHGDH, CCL22, CD19, CENPW, MTOR, MAP2K4, FGFR4, ETV1, MAD2L1, DKK3, SYT7, NUSAP1, PCNA, GAS2L3, POC1A, BLVRA, PRKAR1A, RAB3B, KCNN2, MNAT1, EWSR1, KDM5A, CTSG, BUB3, FLT4, CD276, CDK6, CD2, BCL6, CD1A, KIF11, SPARCL1, OGG1, CDK1, TGFBR2, NF1, FANCC, SUFU, BCORL1, GNA13, IGFBP7, KRT5, CDC6, MPL, BRCA1, H3C10, BUB1B, PCSK1, AZGP1, RAD17, BCL2, ASPM, EMSY, SYP, AKT1, SYT17, CCNB2, FANCE, KLK4, GINS1, MRE11, XRCC5, RB1, BCOR, SRC, FANCF, MYCN, CCN6, KCNMA1, CD3G, HIRIP3, NKX2-1, ST8SIA3, PROX1, FANCI, NAT1, KRT17, PBRM1, H2BC5, PPIF, RPTOR, TSC2, CDH3, PIK3CA, CD160, TOPBP1, CD320, GPR160, CENPK, FUT5, CDKN1B, FLRT2, GSTM2, FGF19, PTTG1, FHL1, TIMELESS, NFE2L2, FOXN3, NTRK1, SKA1, CBL, GATA3, EPHA5, GNA11, TENT5C, CHGA, MSH2, NUF2, CDC73, GTF2H4, ICOS, INSIG1, ABCC4, ADGRF5, PML, CBFB, KNL1, NRSN1, RFC3, STEAP2, RAD54L, ANP32B, SOCS1, KIF23, FGF23, ANO7, ABL1, CDC20, MMP11, VHL, SCG3, SYT11, CMTM1, SLC25A10, NTRK3, FOXC1, DDR2, TSC1, MCM5, PLPP1, PAXX, PIK3R2, GSK3B, ETV5, PBK, HELLS, DDB2, FGFR1, AKT3, ECE2, DNMT3A, ZWILCH, GATA1, FANCG, LTA, POLA2, CXCR6, CDCA8, PKMYT1, KIF24, CDC25A, UBE2S, GML, WT1, TTF1, SACK1D, CDK12, BLK, IGF1R, ZBTB10, KEAP1, LIG3, CD3E, NCAPH, MYO1B, CCL13, EP300, PDPN, NOTCH1, NEIL3, CARD11, BUB1, JAK2, C2, ACTR3B, CSGALNACT1, ERCC1, SPC24, CENPM, KIF2C, BRSK1, NEK11, NTHL1, TNFRSF14, HIF1A, ARHGAP25, SPDEF, ZNF205, ADGRV1, CCNH, ACSL3, SETD2, RPA2, ZNF367, CLEC7A, CD8A, NTRK2, IKZF1, C19orf44, FAM13C, CHEK1, FGF4, GATA2, PDE8B, PIK3R1, FGFR2, CSF2, PRIM2, CRKL, HMMR, POTEM, C18orf54, MTCL3, RTKN2, TRPV6, SMO, CR2, CD274, CCNB1, BAP1, H2AC11, MCM4, ERBB3, FOXL2, HGF, TOP1, VGLL3, NUP93, MND1, PIK3CG, SRD5A2, RINT1, IL17RA, NFATC4, TOX3, TPM2, ESR1, XRCC6, GTF2H1, KCND2, JAM3, POLD1, SEZ6, MLPH, POLA1, MME, GAL, ERCC8, ZNF703, SLC39A6, DSCC1, UNG, XPC, PCBP4, DIAPH3, NRAS, ZBTB20, FOXA1, STAT6, ATM, PAK3, PCLAF, CD1E, SPARC, PGR, STAG2, ERG, OAS3, CDC25C, IL6, DOCK9, STAT4, CCL7, RARA, GRB7, XPO1, XAB2, FBP1, JAK3, NCAPD2, PPP2R1A, MPG, RRAD, BLM, BRCA2, TDG, IDO1, SLC2A12, BGN, TRPM8, FGF10, SOX10, MCL1, RRM1, BARD1, PSMC3IP, ROS1, UBE2T, STK11, PAX5, PDK1, TTK, ESCO2, NCAM1, CHRNA2, MCM6, KCNB2, HUS1, PPM1H, RAD21, FAM111B, MRPL17, FOXP3, IL12RB2, CTNNB1, KIRREL1, TMPRSS2, FLT1, ARFRP1, KRAS, ALDH1B1, H3C14, ERCC6, NFKBIA, BCL2L2, ASXL3, HLA-DOB, FBXW7, IL21R, PDCD1, TET2, MLH1, CTNNA1, CXXC5, BAG1, MED12, DLC1, AR, JUN, FIGNL1, HJURP, EBI3, CPNE4, AURKB, ATRIP, PEG10, MDM2, EPHA3, GSN, NXT1, TSHR, IL3RA, NUP107, KDM6A, ANLN, CKLF-CMTM1, REPS1, BTK, SF3B1, KLHL6, GRIN2A, ZNF217, FANCL, RGS7, PARP1, PLA2G6
Column: mmc1.xlsx-GRID_biomarkers-Table_S2_A_summary_of_the_expression_of_696_genes_captured_in_the_transcriptome_wide_profiling
Caption: Supplementary Tables S1 and S2

Paper: PMC5050262
